Paper: PMC12428296
Gene lists read by software from the paper's tables and supplementary files (Rummagene). Names were converted to human gene symbols, whatever the organism studied; row order is not kept.

Column: ijms-26-08273.nxml-Table_1-Gene
Genes (7): BGLAP, MAP2K7, RUNX2, AKT1, SPP1, GAPDH, COL1A1
